Paper: PMC12779454
Source: Rummagene, which extracts columns of genes from supplementary tables. Genes are given as human symbols even where the study used another organism, and not in the table's order.

Column: IMM-177-299.nxml--Gene
Genes (5): BST2, ISG15, TRIM22, OAS2, MOV10
